Paper: PMC3376834
Source: Rummagene, which extracts columns of genes from supplementary tables. Genes are given as human symbols even where the study used another organism, and not in the table's order.

Column: emmm0004-0052-SD2.xlsx-NR2E3_Specific_1847-Unnamed_1
Caption: ESR1 and its downstream targets as well as its transcriptional activity in MCF-7 cells (**Fig S1**)
Genes (1411): AADAT ABCC8 ABCD3 ABCF2 ABHD16A ABHD5 ABLIM1 ABTB3 ACACB ACADS ACBD4 ACKR3 ACLY ACOT11 ACOT9 ACSM3 ACSS2 ACTB ACTN4 ACYP1 ADA ADAMTS19 ADAMTS9 ADAR ADCY1 ADCY9 ADGRA3 ADGRG6 ADPRM ADRA1D ADSL AFF3 AGAP6 AGL AGR3 AHR AIF1L AIRE AKR1A1 AKR1B10 AKR1D1 AKT1 ALDH16A1 ALDH1A3 ALDH3A2 ALDH3B1 ALDOC ALG13 ALG6 ALG9 AMDHD2 AMMECR1 AMPH ANAPC13 ANAPC4 ANGEL2 ANKMY1 ANKRA2 ANKRD10 ANKRD13D ANKRD22 ANKRD29 ANKRD30B ANKRD35 ANKRD36B ANKRD40 ANKRD44 ANKRD6 ANTXR1 ANXA1 AP4B1 APOBEC3B APOBEC3H APOE APOL2 APOLD1 APP APTX ARAP2 AREL1 ARHGAP24 ARID5B ARL2 ARL6IP4 ARL6IP6 ARPP19 ARRB1 ARRDC4 ARSB ARSD ASCL1 ASCL2 ASPHD1 ASRGL1 ASS1 ATAD2 ATAT1 ATE1 ATF5 ATG2A ATG4A ATP11B ATP13A1 ATP5F1D ATP5IF1 ATP5MC1 ATP5MK ATP6V0E1 ATP6V0E2 ATP6V1B1 ATP6V1F ATP6V1G1 AVL9 AXIN2 B2M B3GALNT1 B3GNT6 B3GNT7 B4GALT4 B4GALT5 BATF BAX BBLN BCL2L13 BDKRB1 BEX2 BEX4 BHLHE41 BIRC3 BIVM BLOC1S6 BLZF1 BMI1 BMP7 BNIP1 BNIP3L BOLA2 BPIFB1 BRCC3 BRD9 BRI3BP BRMS1 BRPF3 BRWD1 BSDC1 BST2 BTBD1 BTBD6 BTBD7 BTG2 BTG3 BZW1 C11orf58 C14orf132 C19orf33 C1RL C1orf116 C1orf52 C21orf58 C5orf15 C6orf62 C6orf89 CA11 CA9 CACNG1 CADPS2 CAMLG CAP2 CAPG CAPN13 CARD18 CASP10 CASP6 CASP7 CASP9 CATSPER2 CBL CBLN3 CBY1 CCBE1 CCDC124 CCDC25 CCDC68 CCDC85A CCDC91 CCL26 CCN2 CCNB1IP1 CCNE2 CD44 CD58 CD68 CDA CDAN1 CDC14A CDC16 CDC42EP5 CDC42SE1 CDCA7 CDH18 CDH26 CDK19 CDKL5 CDT1 CEACAM5 CEACAM6 CEBPD CEP104 CEP135 CEP19 CERS5 CFAP300 CFAP418 CFAP74 CFB CHCHD10 CHD3 CHD5 CHD6 CHI3L2 CHMP2A CHRNA5 CHRNB1 CHST10 CIRBP CLCC1 CLDN7 CLIC4 CLMB CLN5 CMKLR2 CNGB1 CNIH2 CNOT6L CNPY3 CNTNAP2 COBL COL18A1 COL4A5 COMMD8 COMT COMTD1 COQ10A COQ3 COQ7 CORO2A COXFA4L3 CPD CPS1 CRABP1 CRAT CRCP CREB1 CREG1 CRELD1 CRLF1 CSAD CSE1L CSF2RA CSNK1D CSNK2A3 CSPP1 CSRNP1 CTAG1A CTHRC1 CTPS2 CTSB CUL4A CXCL8 CXCR4 CYB5A CYP1A1 CYP1B1 CYP20A1 CYP26A1 CYP27B1 CYP2J2 CYP4Z1 DACH1 DAD1 DAPP1 DBNDD2 DBP DCLRE1C DCST2 DCTD DDB2 DDHD1 DDX20 DDX28 DDX51 DDX52 DENR DFFA DGCR2 DGKA DHDDS DHFR2 DHPS DHRS12 DHRS2 DHRS3 DHRS7 DHX57 DHX8 DHX9 DIO2 DIP2C DIRAS2 DLG4 DLL1 DMC1 DMPK DNAJA4 DNAJB14 DNAJB6 DNAJC28 DNAJC4 DNAJC9 DNMT1 DPH5 DPM2 DPP7 DPYSL4 DRAM1 DRAP1 DTWD2 DTX3L DUS3L DUSP19 DUSP2 DUT E2F8 ECE2 EDARADD EDRF1 EEIG1 EGLN3 EHD2 EID2B EIF1B EIF2AK2 EIF2AK4 EIF3A EIF4E2 ELAPOR2 ELMO1 ELOF1 ELOVL2 ELOVL4 ELP2 EMC8 EML1 EMP1 EN1 ENOSF1 EPHX4 EPN1 EPS8 ERBB3 ERCC1 ERH ERP29 ERRFI1 EVI5 EVL EXO5 EXOC6 EYA3 EZR F11R FAAP100 FABP6 FAH FAIM FAM111A FAM163A FAM170B FAM177A1 FAM20B FAM219A FAM234B FAM3C FAM89A FAR2 FAS FAXC FBLN1 FBXL3 FBXO2 FBXO25 FBXO28 FBXO9 FCRL1 FDFT1 FGF12 FKBP14 FKBP4 FKTN FMC1 FN3KRP FOSB FOXD1 FOXD4L1 FRA10AC1 FRAT2 FRMD4A FRS3 FSTL3 FTH1 FUT1 FXR1 FXYD4 FXYD5 FZD3 G3BP1 GAB2 GABARAPL1 GADD45A GALE GALNT17 GALNT3 GAMT GAS2L3 GBE1 GCLM GCNT1 GCSH GDAP1 GET1 GFPT2 GGA1 GGA2 GGH GHR GINS4 GJA1 GJC1 GLA GLCCI1 GLCE GLDN GLIPR2 GLMN GMCL1 GNAQ GNB4 GNB5 GNE GNG5 GOLGA6B GOLT1A GPD1L GPER1 GPN2 GPR143 GPR37L1 GPR87 GPS1 GPX3 GRAMD2B GRB7 GRIK1 GRIN1 GRINA GRIPAP1 GRM3 GSTCD GTF2H1 H2AJ H3C10 HACD4 HARS1 HAUS2 HCAR1 HCFC1R1 HCFC2 HDHD5 HELZ2 HERC6 HES6 HFE HILPDA HIRIP3 HLA-A HLA-E HLA-G HMCES HMG20B HMGA1 HMGB3 HMGCS2 HMGN2 HMOX1 HNRNPAB HNRNPC HNRNPK HNRNPUL2 HOOK1 HOXA9 HOXC9 HPGD HS1BP3 HS3ST3A1 HSBP1 HSD17B14 HSD17B6 HSD17B7 HSD17B8 HSH2D HSP90AA1 HSPA12A HSPA2 HYAL1 HYPK IARS2 ICA1 ICA1L ID4 IDNK IFI27 IFI6 IFIH1 IFIT1 IFITM1 IFITM2 IFITM3 IFNAR1 IFT122 IFT43 IFT56 IGF2BP2 IGFBP3 IGSF1 IK IL10 IL17RB IL17RD IL18 IL32 IL4R IL6 ILF3 ILRUN IMPA1 IMPA2 INAVA ING1 ING3 INHBB INIP INPP5J INTS6 INTS7 IP6K1 IRAK1BP1 IRAK2 IRF1 IRF7 IRF9 IRX4 IRX5 ISG15 ITGA2B ITGA5 ITGB5 JADE1 JAG1 JAZF1 JMJD1C KAT2B KCMF1 KCNH6 KCNJ4 KCNJ8 KCNK4 KCNN2 KCNN4 KCNS3 KCTD5 KDM2B KDSR KHDC1 KIF11 KIF15 KIF21A KIF23 KIF5B KIR2DL5A KIZ KLF13 KLF2 KLHDC9 KLHL12 KLK12 KLK5 KLK6 KMT2C KNSTRN KRT19 KRT80 KRT83 KRTCAP3 LAMA3 LAMC2 LAMP3 LAMTOR1 LAMTOR3 LANCL2 LAP3 LARP6 LBP LCP1 LDHD LEF1 LEMD3 LEO1 LEP LETMD1 LILRB1 LILRB3 LIME1 LIN7C LLGL1 LLGL2 LMNB2 LMOD3 LMTK3 LPCAT1 LRBA LRRC1 LRRC20 LRRC45 LRRC51 LSM5 LTB LUC7L3 LY6H LYPLA1 LYSMD1 LYSMD2 MACF1 MACIR MACROD1 MADD MAFA MAMLD1 MAN2B2 MAOA MAP1B MAP3K6 MAP3K7 MAP4K3 MAPK3 MAPK8IP1 MAPKAPK2 MAT2A MBD3 MBD4 MBNL2 MBNL3 MBTD1 MCM8 MCMDC2 MDK MED23 MEPCE METRN METTL18 METTL21A METTL27 MGLL MGST1 MGST3 MICOS13 MIGA1 MINDY1 MINDY3 MITD1 MLEC MLN MLPH MMP23B MOV10 MPHOSPH8 MPLKIP MPST MPV17 MPV17L MPZL1 MRPL21 MRPL30 MRPL35 MRPL43 MRPL57 MRPS15 MRPS16 MRTFA MSH3 MSH5 MSMO1 MSX2 MTARC1 MTG1 MTIF3 MTMR9 MTRF1L MTSS1 MTURN MUC20 MUC5AC MVP MX1 MYCN MYH1 MYH14 MYL5 MYL6B MYO16 MYO3B MYO5B MZF1 N4BP2 N4BP2L1 NABP1 NADSYN1 NANS NAP1L1 NAPA NBN NCALD NCBP2 NCBP3 NCK2 NCOA5 NDST4 NDUFAF2 NDUFAF5 NDUFS7 NDUFS8 NEBL NECAB2 NECTIN2 NECTIN3 NEDD1 NEDD9 NEK11 NEK3 NETO2 NEURL3 NFE2L1 NFIC NFKB1 NFKB2 NFKBIA NFYB NHERF1 NHLRC3 NIF3L1 NKX3-2 NLRP8 NME1 NME1-NME2 NME2 NNMT NOL10 NOL11 NOL9 NOS1AP NOTCH1 NPC2 NPY1R NR1D2 NR2F2 NR4A2 NR4A3 NRCAM NRP1 NSMAF NSUN7 NT5DC2 NTMT1 NTN4 NTPCR NUBPL NUDT16 NUDT16L1 NUDT2 NVL NXNL2 OAS1 OAS3 OCIAD1 OCRL ODR4 OLFM1 OLFM4 OPA3 OPN3 OPTN OR10P1 OR11H1 OR2T1 OR56B1 ORC6 OSBPL6 OSTC OTUD6B OVOL2 P4HTM PACS1 PACSIN3 PALLD PALM PANK1 PAPOLA PAPSS2 PAQR7 PAQR8 PARP1 PARP10 PARP12 PARP14 PARP9 PARS2 PATE2 PATJ PBX2 PCBD2 PCDH19 PCDHB13 PCDHB9 PCDHGA7 PCK2 PCMTD2 PCYOX1 PDCD4 PDCD7 PDCL3 PDE1A PDE4C PDE7A PDLIM1 PDLIM7 PEPD PER2 PERM1 PEX11B PFDN6 PFKFB2 PGBD2 PGLS PGM1 PGRMC1 PHAX PHC3 PHF11 PHLDA2 PHOSPHO2 PIGF PIGN PIGP PIGQ PIK3IP1 PIK3R1 PILRA PIP4K2B PIP4K2C PIP4P1 PIR PITPNM1 PKD1L2 PKIA PKNOX1 PLA2G2D PLA2G4B PLCD1 PLD1 PLEK2 PLEKHG6 PLGLB1 PLIN2 PLIN5 PLLP PLPP1 PLPP2 PLPP6 PLSCR1 PLXDC2 PLXND1 PNCK PNMA2 PNPT1 POFUT1 POFUT2 POLA1 POLD4 POLR1H PPA2 PPARGC1B PPM1K PPP1R13B PPP1R35 PPP1R8 PPP1R9A PPP2R2A PPP2R3A PPP2R5A PPP3R1 PPP6R2 PREX1 PRKD1 PRKD2 PRKX PRMT2 PROSER2 PRPH PRPSAP2 PRRG4 PRXL2A PSG2 PSG3 PSG4 PSG6 PSMA3 PSMD12 PSMD13 PSMD8 PSME1 PSME2 PSPC1 PTBP1 PTGER4 PTGES2 PTGFRN PTGR2 PTGR3 PTP4A2 PTPN11 PTPRE PTRH1 PURB PUS1 PUS7L PWWP2B PZP R3HCC1 RAB11FIP3 RAB11FIP5 RAB12 RAB18 RAB22A RAB25 RAB3IL1 RAB40B RAB43 RAB5C RAB6B RAB8B RABAC1 RABL2A RAD17 RAD51 RAE1 RAMP3 RASD2 RASEF RASL10A RASSF6 RAVER1 RBBP9 RBCK1 RBFOX2 RBM14 RBM24 RBM33 RBMS2 RBP7 RBPMS RCC1L REEP1 REEP5 REEP6 RENBP RET RETREG1 RETREG2 RFC1 RFC2 RFC3 RFWD3 RGS16 RHBDL2 RHOBTB1 RHOBTB3 RHOC RIDA RILPL2 RIOK1 RIT1 RLIM RLN1 RMI1 RMND1 RNF11 RNF145 RNF146 RNF150 RNF213 RO60 ROCK2 RPGR RPGRIP1 RPL12 RPL13 RPL19 RPL27 RPL30 RPL34 RPL35A RPL36 RPL36A RPL37A RPL41 RPL7L1 RPL8 RPL9 RPS11 RPS18 RPS19 RPS28 RPS5 RPS9 RRAS RRP15 RTN2 RUBCNL RUNX2 RUSC1 RXFP1 S100A10 S100A12 SAFB SALL4 SAT2 SAYSD1 SCARA3 SCARB2 SCGB3A2 SCIN SCRN2 SCUBE2 SEC14L5 SEC61A1 SEH1L SELENOI SELENOS SELENOV SELL SEMA3E SEMA4A SEMA6A SERINC2 SERPINA1 SERPINE2 SESN3 SF3B3 SFXN2 SFXN5 SGCG SGF29 SGK1 SGK3 SH3BGRL SH3GL2 SHCBP1 SHISA5 SHROOM4 SIDT2 SIGIRR SIPA1L2 SLAIN1 SLBP SLC16A10 SLC16A12 SLC16A4 SLC1A1 SLC22A5 SLC25A1 SLC25A15 SLC25A16 SLC25A20 SLC25A22 SLC25A24 SLC25A51 SLC35A5 SLC35E1 SLC35E3 SLC36A4 SLC38A1 SLC38A10 SLC38A12 SLC39A8 SLC3A2 SLC43A2 SLC44A4 SLC47A1 SLC4A5 SLC5A6 SLC5A8 SLC6A14 SLC7A5 SLF2 SLITRK4 SLITRK6 SLPI SLTM SLX1A SMAD6 SMARCA1 SMARCB1 SMARCD3 SMIM11 SMIM19 SMIM29 SNAPC1 SNAPC4 SNU13 SNX12 SNX22 SNX6 SNX7 SOD2 SOST SP100 SP110 SPACA9 SPAST SPDEF SPG11 SPG7 SPIN3 SPINT1 SPMIP6 SPOP SPRR1A SPTLC1 SRC SREBF2 SRGAP2 SRP19 SRRT SRSF6 SSBP1 SSBP4 SSPN SSTR2 STAG1 STAR STAT1 STAT2 STAT4 STK38 STK40 STN1 STOM STOX1 STRA6 STRIP2 STS STX10 STX19 STX2 STXBP3 SUGP1 SULF1 SULT1A1 SULT1A3 SYBU SYNE1 SYNGR3 SYTL2 SYTL4 TACSTD2 TAF1D TAF6L TAF9B TAP1 TAPBP TARP TBC1D24 TBC1D31 TBC1D32 TBCC TCEA2 TCEA3 TCEAL1 TCEAL8 TCHH TCP1 TCTN1 TDRD1 TEDC1 TELO2 TENT5A TEX261 TFAP2A TFAP2C TFDP1 TFPI TFPI2 TGFB2 TGM2 THNSL1 TICAM1 TIFA TIGAR TIMCC TIMM9 TIMP1 TIMP2 TINCR TIPE3 TLE4 TM7SF3 TM9SF4 TMCC1 TMEM11 TMEM139 TMEM140 TMEM147 TMEM156 TMEM17 TMEM181 TMEM184B TMEM254 TMEM263 TMEM267 TMEM42 TMEM45A TMEM60 TMEM74B TMPRSS7 TMSB4X TMTC4 TMUB1 TMUB2 TNFAIP1 TNFAIP2 TNFAIP3 TNFRSF12A TNFRSF19 TNFSF14 TNFSF15 TNNT1 TNRC18 TNS3 TOB1 TOP3A TOP6BL TOPBP1 TP53I3 TPCN2 TPD52 TPMT TRA2A TRAF3 TRAF7 TRIB1 TRIM21 TRIM33 TRIM36 TRIM5 TRIM52 TRIM6 TRIM62 TRIM8 TRMT2B TRPS1 TSC22D1 TSC22D2 TSHZ1 TSPAN1 TSPAN12 TSPAN15 TSPAN5 TSPO TTC23 TTC9C TTF2 TTLL4 TTN TUBA4A TULP4 TWF1 TXNDC12 TXNDC16 TXNIP TXNL4B TYRP1 TYW3 UBD UBE2B UBE2E1 UBE2J1 UBE2J2 UBE2Q1 UBE2Z UBE3D UGT2B15 UGT2B17 UGT2B7 UHMK1 UHRF1 UPK1A USP1 USP49 USP9X UTP14C VAMP1 VASH1 VASH2 VASN VAV3 VCF2 VPREB3 VPS16 VPS36 VPS41 WDR4 WDR41 WDR7 WDR73 WDR74 WFDC10A WFDC13 WFS1 WLS WWOX XPNPEP3 XPO4 XRCC2 XTBD1 YAP1 YBEY YEATS2 YIPF3 YRDC YTHDC1 YWHAZ YY1 ZBTB14 ZBTB2 ZBTB4 ZBTB48 ZCCHC24 ZCWPW1 ZDHHC13 ZFAND3 ZFP69B ZHX2 ZMAT3 ZMIZ1 ZMYM6 ZMYND11 ZMYND8 ZNF10 ZNF124 ZNF14 ZNF160 ZNF223 ZNF232 ZNF239 ZNF25 ZNF277 ZNF302 ZNF331 ZNF337 ZNF394 ZNF430 ZNF451 ZNF460 ZNF486 ZNF516 ZNF544 ZNF549 ZNF557 ZNF558 ZNF573 ZNF577 ZNF581 ZNF616 ZNF630 ZNF652 ZNF653 ZNF669 ZNF675 ZNF682 ZNF687 ZNF689 ZNF69 ZNF74 ZNF786 ZNFX1 ZNG1E ZNHIT6 ZNRD2 ZP3 ZSCAN26 ZSCAN5A ZWINT
